Gene lists read by software from the paper's tables and supplementary files (Rummagene). Names were converted to human gene symbols, whatever the organism studied; row order is not kept.

Genes (2205): AAAS, AAK1, ABCC4, ABCD3, ABCF1, ABI1, ABI2, ABL1, ABL2, ABR, ABRAXAS1, ACACA, ACAP2, ACD, ACIN1, ACLY, ACTG2, ACTL6A, ACTL6B, ACTR8, ADAM17, ADAM9, ADAR, ADD1, ADD2, ADGRE5, ADNP, ADRM1, AEBP2, AFDN, AFF1, AFF4, AFTPH, AGAP2, AGFG1, AHCTF1, AHDC1, AHNAK, AIFM1, AKAP1, AKAP10, AKAP13, AKAP17A, AKAP8, AKAP8L, AKNA, AKR7A2, AKT1S1, ALCAM, ALKBH5, ALMS1, AMBRA1, AMFR, AMOTL1, AMPD2, ANAPC1, ANKHD1, ANKIB1, ANKLE2, ANKRD11, ANKRD12, ANKRD17, ANKRD26, ANKRD27, ANKRD31, ANKZF1, ANLN, ANP32A, ANP32B, ANXA2, AP3B1, AP3D1, APAF1, APBA1, APC, API5, APIP, APOBR, APTX, ARAF, ARCN1, ARFGAP1, ARFGAP2, ARFGEF1, ARFGEF2, ARGLU1, ARHGAP1, ARHGAP12, ARHGAP15, ARHGAP17, ARHGAP21, ARHGAP25, ARHGAP27, ARHGAP30, ARHGAP32, ARHGAP35, ARHGAP4, ARHGAP45, ARHGAP5, ARHGAP9, ARHGEF1, ARHGEF11, ARHGEF12, ARHGEF18, ARHGEF2, ARHGEF6, ARHGEF7, ARID1A, ARID1B, ARID2, ARID3A, ARID4A, ARID4B, ARID5A, ARID5B, ARK2N, ARL6IP4, ARL6IP6, ARMCX3, ARNT, ARPC5L, ARPP19, ARPP21, ASAP1, ASH2L, ASPM, ASPSCR1, ASXL2, ATAD1, ATAD2, ATAD2B, ATAD5, ATF2, ATF7, ATF7IP, ATG2B, ATG9A, ATL3, ATN1, ATP11A, ATP1A1, ATP1A3, ATP2A2, ATP2B1, ATP6V1E1, ATP8A1, ATR, ATRIP, ATRX, ATXN2, ATXN2L, AVEN, BABAM1, BAD, BAG2, BAG6, BAP1, BARD1, BASP1, BATF3, BAZ1A, BAZ1B, BAZ2A, BBX, BCAR3, BCKDHA, BCKDK, BCL10, BCL11A, BCL2L13, BCL7A, BCL7B, BCL7C, BCL9, BCL9L, BCLAF1, BCLAF3, BCOR, BCR, BEND5, BFSP1, BICD1, BICD2, BICRAL, BIN1, BIN2, BIRC6, BIVM-ERCC5, BLOC1S3, BLTP1, BLTP2, BLTP3A, BMP2K, BMS1, BNIP2, BNIP3L, BOD1L1, BPTF, BRAF, BRAP, BRCA1, BRCA2, BRD1, BRD10, BRD3, BRD4, BRD7, BRD8, BRF1, BRIP1, BRPF1, BRWD1, BSG, BTAF1, BUB1B, BUD13, C12orf43, C19orf47, C1orf174, C1orf35, C1orf52, C2CD2L, C2CD3, C2CD5, C3, C9orf40, C9orf78, CAAP1, CABIN1, CAD, CALM2, CALU, CAMK2D, CAMSAP1, CAMSAP2, CANX, CARHSP1, CASC3, CASP8AP2, CAST, CASZ1, CBFA2T2, CBFB, CBLL1, CBX1, CBX3, CBX4, CBX5, CBX8, CC2D1A, CCAR1, CCAR2, CCDC124, CCDC137, CCDC14, CCDC186, CCDC25, CCDC6, CCDC61, CCDC62, CCDC82, CCDC86, CCDC88A, CCDC88B, CCDC9, CCDC93, CCNB2, CCNE2, CCNK, CCNL1, CCNL2, CCNT2, CCNY, CCP110, CCSAP, CCT8, CD19, CD22, CD2AP, CD2BP2, CD44, CDC20, CDC25B, CDC25C, CDC5L, CDCA2, CDCA3, CDCA5, CDCA7L, CDH5, CDK1, CDK11B, CDK12, CDK13, CDK14, CDK16, CDK17, CDK9, CDKN1A, CDKN1B, CDKN2AIP, CDS2, CDV3, CDYL, CEBPZ, CELF1, CELSR3, CENPA, CENPB, CENPC, CENPE, CENPF, CENPQ, CENPT, CENPU, CEP128, CEP131, CEP135, CEP152, CEP162, CEP170, CEP192, CEP250, CEP295, CEP350, CEP41, CEP43, CEP57, CEP95, CERS2, CERT1, CETN2, CFAP54, CFAP97, CFL1, CGAS, CGN, CHAF1A, CHAF1B, CHAMP1, CHD1, CHD1L, CHD2, CHD3, CHD4, CHD7, CHD8, CHD9, CHEK1, CHERP, CHML, CHMP2B, CHTF18, CHTOP, CIAPIN1, CIC, CIRBP, CIRSR, CIT, CIZ1, CKAP2, CKAP4, CLASP1, CLASP2, CLASRP, CLCC1, CLCN7, CLEC16A, CLINT1, CLIP2, CLK2, CLK3, CLN3, CLN6, CLSPN, CLTC, CLUH, CMTM3, CMTR1, CNOT12, CNOT2, CNOT3, COASY, COG2, COMMD3-BMI1, COPA, COPB2, COPE, COPS3, CORO1A, CORO7, CPSF1, CPSF4, CPSF7, CRACD, CRACR2A, CRAMP1, CREBBP, CREBZF, CROCC, CRTC3, CRYBG3, CSDE1, CSNK1D, CSNK1E, CSNK1G3, CSTF2T, CSTF3, CTAGE1, CTDP1, CTDSPL2, CTNNA2, CTNNBL1, CTNND1, CTPS1, CTR9, CUL4A, CUL4B, CUX1, CWC15, CWC22, CWC25, CWC27, CXCR4, CXXC1, CXorf38, CYFIP1, DAB2IP, DAPK3, DBF4, DBN1, DBNL, DBR1, DCAF1, DCAF10, DCAF15, DCAF5, DCP1A, DCP1B, DCTN2, DCTPP1, DDA1, DDB2, DDHD1, DDI2, DDX1, DDX10, DDX17, DDX20, DDX21, DDX23, DDX24, DDX3X, DDX3Y, DDX42, DDX46, DDX5, DDX50, DDX51, DDX54, DEF6, DEK, DENND4A, DENND4B, DENND4C, DENR, DEPDC5, DFFA, DGCR8, DHX16, DHX38, DHX8, DHX9, DIABLO, DIAPH1, DIDO1, DIS3L2, DKC1, DLG1, DLG3, DLGAP5, DNAH10, DNAJB1, DNAJB2, DNAJC1, DNAJC2, DNAJC21, DNAJC8, DNM1, DNM1L, DNMT1, DNMT3A, DNMT3B, DNTTIP2, DOCK11, DOCK2, DOCK5, DOCK7, DOCK8, DOK1, DOT1L, DPF2, DPY19L1, DPYSL2, DPYSL3, DROSHA, DSN1, DST, DTD1, DTL, DTX3L, DUT, DVL2, DVL3, DYNC1H1, DYNC1I2, DYNC1LI1, DYNC2H1, DYRK1A, E2F8, EAF1, ECT2, EDC4, EED, EEF1B2, EEF1D, EEF2, EEF2K, EEFSEC, EFHD2, EHBP1, EHBP1L1, EHMT2, EI24, EIF2A, EIF2AK3, EIF2AK4, EIF2B1, EIF2B4, EIF2B5, EIF3A, EIF3B, EIF3C, EIF3E, EIF3L, EIF4A1, EIF4B, EIF4E, EIF4E2, EIF4EBP1, EIF4ENIF1, EIF4G1, EIF4G2, EIF4G3, EIF4H, EIF5B, ELAC2, ELF1, ELF2, ELF4, ELL, ELOA, EME1, EML4, EMSY, ENAH, ENO1, ENSA, EP300, EP400, EPB41, EPB41L2, EPRS1, EPS15, EPS15L1, ERBIN, ERC1, ERF, ERG, ERICH1, ESCO2, ESF1, ESRRA, ESS2, ESYT1, ESYT2, EVL, EXOC1, EXOC2, EXOC7, EXOSC5, EXOSC9, EYA3, EZH2, FAF1, FAM110A, FAM117A, FAM117B, FAM120A, FAM133B, FAM161A, FAM193A, FAM204A, FAM234A, FAM53C, FAM76B, FANCD2, FANCE, FANCI, FARP1, FAT1, FBL, FBRSL1, FBXO28, FBXO41, FBXO43, FBXO46, FBXW9, FEN1, FERMT3, FGD3, FH, FIP1L1, FKBP15, FKBP5, FLCN, FLG, FLI1, FLII, FLNA, FLT3, FLYWCH2, FMC1, FMNL1, FMNL2, FNBP1, FNBP1L, FNBP4, FNDC3A, FNTA, FOSL2, FOXJ3, FOXK1, FOXK2, FOXO3, FRMD4B, FRMD8, FRY, FRYL, FSCN1, FTH1, FTO, FTSJ3, FUBP1, FUBP3, FUS, FXR1, FXR2, FYTTD1, FZR1, G3BP1, G3BP2, GAB1, GAB2, GAB3, GADD45GIP1, GAK, GANAB, GAPVD1, GAS7, GATAD2A, GATAD2B, GBF1, GCFC2, GCOM1, GDI2, GFAP, GFI1, GIGYF1, GIGYF2, GIT1, GIT2, GLCCI1, GLE1, GLUD2, GLYR1, GMIP, GMPS, GNA15, GNAS, GNL1, GOLGA3, GOLGA4, GOLGA5, GOLIM4, GOLM1, GPATCH1, GPATCH2, GPATCH4, GPATCH8, GPBP1L1, GPD2, GPHN, GPI, GPKOW, GPN1, GPRIN1, GPS1, GRID2IP, GRIP1, GRIPAP1, GRK2, GRSF1, GSE1, GSK3A, GSTCD, GTF2F1, GTF2I, GTF3C1, GTF3C2, GTF3C3, GTF3C4, GTPBP1, GTPBP4, GTSE1, GYS1, H1-10, H1-2, H1-3, H1-4, H1-5, H2AX, H2BC1, H2BC13, H2BC21, H3-3A, H3-4, HARS2, HAUS6, HBS1L, HCFC1, HCLS1, HDAC1, HDAC2, HDAC4, HDAC5, HDAC6, HDAC7, HDGF, HDGFL2, HDGFL3, HDIP1, HDLBP, HECTD1, HECTD4, HECW1, HELB, HELZ, HERC1, HERC2, HEXB, HEXIM2, HFE, HIRIP3, HIVEP2, HIVEP3, HJURP, HLA-A, HLA-B, HMCN1, HMG20A, HMGA1, HMGA2, HMGB1, HMGB2, HMGCS1, HMGN1, HMGN3, HMGN4, HMGN5, HMGXB4, HMX3, HNRNPA0, HNRNPA1, HNRNPA2B1, HNRNPA3, HNRNPAB, HNRNPC, HNRNPCL3, HNRNPD, HNRNPF, HNRNPH1, HNRNPK, HNRNPL, HNRNPLL, HNRNPM, HNRNPUL1, HNRNPUL2, HP1BP3, HSF1, HSP90AA1, HSP90AB1, HSP90B1, HSPA4, HSPA4L, HSPB1, HSPH1, HTATSF1, HTT, HUWE1, HVCN1, IARS1, ICE1, IFI16, IGF2BP3, IGFN1, IKBKB, IKZF1, IKZF3, IL16, IL1RAP, ILF2, ILF3, IMMT, IMPDH2, INCENP, INF2, ING5, INO80, INO80B, INO80C, INPP5D, INTS1, INTS10, INTS12, INTS13, IPCEF1, IPO11, IQGAP1, IQGAP2, IQSEC1, IRAG2, IRF2BP1, IRF2BP2, IRF2BPL, IRS1, IRS2, ITFG2, ITGA4, ITGB4, ITPR1, IWS1, JADE1, JADE3, JARID2, JMJD1C, JMY, JPT1, JPT2, JUNB, KANSL1, KAT5, KAT7, KATNA1, KCNA2, KCNAB2, KCNQ5, KCTD12, KCTD3, KDM1A, KDM1B, KDM2A, KDM2B, KDM3A, KDM3B, KDM4B, KDM5A, KHDRBS1, KHSRP, KIAA0930, KIAA1143, KIAA1191, KIDINS220, KIF11, KIF13B, KIF14, KIF15, KIF18B, KIF1B, KIF1C, KIF20A, KIF20B, KIF21A, KIF21B, KIF23, KIF24, KIF2A, KIF5B, KIFC1, KLC1, KLC2, KLC3, KLC4, KLF13, KLF16, KLF3, KMT2A, KMT2B, KMT2D, KMT2E, KNL1, KNOP1, KPNA2, KRI1, KRT1, KRT16, KRT79, KRT9, KSR1, KTN1, L3MBTL3, LARP1, LARP1B, LARP4, LARP4B, LARP7, LAS1L, LASP1, LAT2, LATS1, LBR, LCK, LCOR, LCP1, LCP2, LDB1, LEMD2, LEMD3, LENG8, LEO1, LIG1, LIG3, LIMA1, LIN52, LIN54, LIN9, LLGL2, LMNB1, LMNB2, LMO7, LNPK, LPIN1, LPXN, LRCH3, LRCH4, LRRC1, LRRC47, LRRFIP1, LRRFIP2, LRTM3, LRWD1, LSM11, LSM14A, LSM14B, LSP1, LUC7L, LUC7L2, LUC7L3, LUZP1, LYAR, LYL1, LYN, LYST, MACF1, MACO1, MACROH2A1, MADD, MAF1, MAGED1, MAGED2, MAGI3, MAK16, MAN2A1, MAP1A, MAP1S, MAP2, MAP2K2, MAP2K6, MAP3K1, MAP3K11, MAP3K2, MAP3K20, MAP3K3, MAP3K4, MAP3K7, MAP4, MAP4K1, MAP4K4, MAP7D1, MAP7D3, MAPK1, MAPK14, MAPKAPK5, MAPRE2, MARCKS, MARCKSL1, MARF1, MARK2, MARK3, MAST3, MAST4, MATR3, MBD1, MBD2, MBD3, MBP, MCM2, MCM3, MCM3AP, MCM4, MCM5, MCMBP, MCPH1, MCRIP1, MCRIP2, MDC1, MDH1, MDN1, MECP2, MED1, MED12, MED13L, MED19, MED26, MEF2A, MEF2C, MEF2D, MEIS1, MELK, MEN1, MEPCE, METAP2, METTL16, MEX3D, MFAP1, MFF, MGA, MGMT, MIA2, MIA3, MICAL1, MICAL3, MICALL1, MIDEAS, MIEF1, MIER1, MIGA2, MINK1, MIOS, MIS18BP1, MKI67, MLEC, MLF2, MLH1, MLLT1, MLLT6, MNX1, MOB1A, MON1A, MON1B, MON2, MORC2, MPHOSPH6, MPHOSPH8, MPHOSPH9, MPLKIP, MPRIP, MRC2, MRE11, MRGBP, MRTFA, MRTFB, MRTO4, MSH6, MSL1, MSL2, MSL3, MSN, MTA1, MTA2, MTA3, MTCL1, MTCL2, MTDH, MTFR1L, MTMR10, MTMR6, MTMR9, MTRES1, MUC16, MUS81, MYBBP1A, MYBL2, MYCBP2, MYEF2, MYH10, MYH4, MYH7B, MYH9, MYL9, MYO18A, MYO1E, MYO6, MYO9A, MYO9B, MYPOP, MZT2B, N4BP1, N4BP2, NAA10, NAA15, NAB2, NACA, NACC1, NAF1, NAGK, NANS, NAP1L4, NASP, NAT10, NAV1, NBAS, NBEAL2, NBN, NCAPD3, NCAPG, NCAPH, NCAPH2, NCBP1, NCBP3, NCF1, NCF4, NCK1, NCK2, NCKAP5L, NCKIPSD, NCOA2, NCOA3, NCOA5, NCOA7, NCOR1, NCOR2, NDE1, NDRG1, NDUFV3, NEB, NECTIN1, NEDD1, NEK1, NEK9, NELFB, NELFE, NEO1, NF1, NFATC2IP, NFIL3, NFIX, NFRKB, NFX1, NFXL1, NFYA, NGDN, NHERF1, NIFK, NIN, NIPBL, NKAP, NKTR, NMD3, NME1, NME2, NMI, NMT1, NOC2L, NOL4L, NOL8, NOLC1, NOM1, NOMO1, NOP14, NOP2, NOP56, NOP58, NPAT, NPM1, NR3C1, NRBP1, NRDC, NSD1, NSD2, NSD3, NSMCE3, NSRP1, NSUN2, NSUN4, NSUN5, NTHL1, NUCB2, NUCKS1, NUCLEOLIN, NUDC, NUDT11, NUF2, NUFIP2, NUMA1, NUMBL, NUP107, NUP153, NUP155, NUP188, NUP205, NUP214, NUP35, NUP50, NUP88, NUP93, NUP98, NUSAP1, OBI1, OBSCN, OCIAD1, OFD1, OGA, OGFR, OPTN, ORC1, ORC2, OSBP, OSBPL11, OSBPL8, OSBPL9, OTUD4, OTUD5, OXR1, OXSR1, P2RY11, P2RY8, PA2G4, PABIR2, PACS1, PACSIN2, PACSIN3, PAFAH1B1, PAK1, PAK1IP1, PAK2, PAK4, PALLD, PALM2AKAP2, PAN3, PANK2, PAPOLA, PAPOLG, PARD3, PARG, PARN, PARP1, PARP2, PATL1, PAWR, PAX5, PAXBP1, PAXX, PBDC1, PBRM1, PBX2, PBXIP1, PCBP1, PCF11, PCIF1, PCM1, PCNP, PCNT, PCYT1A, PDAP1, PDCD4, PDE3B, PDE7A, PDHA1, PDLIM1, PDLIM2, PDS5A, PDS5B, PEA15, PELP1, PEX1, PEX14, PEX19, PFAS, PFKFB3, PFKP, PGM2L1, PGM3, PGRMC1, PGRMC2, PHACTR2, PHACTR4, PHC1, PHC3, PHF10, PHF12, PHF14, PHF2, PHF20, PHF20L1, PHF3, PHF6, PHF8, PHIP, PHKB, PHLDB1, PHLPP1, PHRF1, PI4K2A, PI4KA, PIAS1, PIEZO1, PIEZO2, PIK3AP1, PIK3C2A, PIKFYVE, PIMREG, PIP5K1A, PIP5K1B, PKD2, PKM, PKMYT1, PKN1, PKN2, PKP2, PKP4, PLA2G4A, PLCB3, PLCD3, PLCG1, PLCG2, PLD5, PLEC, PLEKHG3, PLEKHO2, PLIN5, PLXDC2, PML, PNISR, PNKP, PNN, POC5, POGZ, POLA1, POLA2, POLD1, POLD3, POLDIP3, POLE, POLR1A, POLR1D, POLR1F, POLR2A, POLR2H, POLR2M, POLR3C, POLR3E, POM121, POM121C, POP1, POU2F1, PPA2, PPAN, PPFIA1, PPFIBP1, PPHLN1, PPIG, PPIP5K1, PPIP5K2, PPM1G, PPM1H, PPP1R10, PPP1R12A, PPP1R12C, PPP1R13B, PPP1R14B, PPP1R18, PPP1R2, PPP1R3E, PPP1R7, PPP1R9B, PPP2R1B, PPP2R2C, PPP2R5A, PPP2R5C, PPP2R5D, PPP4R2, PPP4R3A, PPP6R1, PRAG1, PRCC, PRDM2, PREX1, PRICKLE1, PRICKLE2, PRKAR1A, PRKCD, PRKCE, PRKD2, PRKD3, PRKDC, PRKRA, PROM1, PROSER1, PROSER2, PRP4K, PRPF3, PRPF31, PRPF38A, PRPF38B, PRPF40A, PRPF8, PRPSAP2, PRR12, PRR14, PRR3, PRRC2A, PRRC2B, PRRC2C, PRUNE2, PSD3, PSD4, PSEN1, PSIP1, PSMA3, PSMB10, PSMD1, PSMD11, PSMD2, PSMD3, PSMD4, PSMF1, PTBP1, PTDSS2, PTGES3, PTK2, PTK2B, PTOV1, PTPN11, PTPN12, PTPN13, PTPN2, PTPN6, PTPN7, PTPRA, PTPRC, PUM1, PUM2, PUM3, PUS1, PWP1, PWP2, PWWP2A, PXN, PYGO2, QSER1, R3HDM1, R3HDM2, RAB11FIP1, RAB12, RAB13, RAB1A, RAB27A, RAB3GAP1, RAB8A, RABEP1, RABEP2, RABGAP1, RABGEF1, RABL6, RAD18, RAD23A, RAD50, RAD51AP1, RAD9A, RAF1, RAI1, RALBP1, RALGAPA1, RALGAPA2, RALGPS2, RALY, RAMAC, RANBP10, RANBP2, RANBP3, RANGAP1, RAP1GAP2, RAPGEF1, RAPGEF2, RAPGEF6, RASA3, RASAL3, RASSF2, RAVER1, RB1, RB1CC1, RBBP5, RBBP6, RBFOX3, RBL1, RBL2, RBM10, RBM12B, RBM14, RBM15, RBM15B, RBM17, RBM23, RBM25, RBM26, RBM3, RBM33, RBM34, RBM39, RBM42, RBM5, RBM6, RBM8A, RBMX, RBMX2, RBMXL1, RCC1, RCN1, RCOR1, RCOR3, RCSD1, RECQL4, RECQL5, REEP3, REEP4, RELCH, REPS1, RERE, RESF1, RETREG2, RETREG3, REXO4, RFC1, RFTN1, RFX1, RFX5, RFX7, RGPD1, RGPD3, RGPD5, RGS12, RGS14, RHBDF2, RIC1, RIC8A, RICTOR, RIF1, RILPL2, RIMS2, RIMS3, RIN1, RING1, RIOK1, RIOK2, RIPOR2, RLF, RLIM, RNASEH1, RNF139, RNF169, RNF20, RNF213, ROBO1, RPA1, RPAP3, RPGR, RPL13, RPL23A, RPL28, RPL29, RPL30, RPL31, RPL34, RPL37, RPL4, RPLP0, RPLP2, RPRD1B, RPRD2, RPS14, RPS17, RPS2, RPS26, RPS27, RPS3A, RPS6, RPS6KA1, RPS6KA3, RPTOR, RRAGC, RRBP1, RREB1, RRP1, RRP1B, RRP36, RRP8, RRP9, RRS1, RSBN1, RSF1, RSL1D1, RSRC2, RTF1, RTKN, RTRAF, RUBCN, RUNX1, RYBP, S100A11, SAFB, SAMD1, SAMD4B, SAP130, SAP30BP, SAPCD2, SART1, SASH3, SATB1, SAXO6, SBNO1, SCAF1, SCAF11, SCAF4, SCAF8, SCAMP2, SCAMP3, SCAP, SCAPER, SCARF1, SCFD1, SCML2, SCNM1, SCRIB, SCRN3, SCYL2, SDAD1, SDC2, SEC16A, SEC22B, SEC31A, SEC62, SEH1L, SENP3, SENP6, SENP7, SEPTIN7, SEPTIN9, SERBP1, SERINC1, SERPINB8, SET, SETD1A, SETD1B, SETD2, SETD3, SETD5, SETX, SF1, SF3A1, SF3B1, SF3B2, SF3B3, SFPQ, SFSWAP, SGK3, SGO1, SGO2, SGPP1, SGTA, SGTB, SH2B2, SH2D3C, SH3BP1, SH3BP5L, SH3GLB1, SH3KBP1, SH3PXD2A, SHKBP1, SIK3, SIN3A, SIN3B, SIPA1, SIPA1L1, SIPA1L3, SIRT1, SIRT2, SIRT6, SKA3, SKP1, SLAIN2, SLBP, SLC12A2, SLC12A7, SLC16A1, SLC1A5, SLC20A2, SLC29A1, SLC35F6, SLC38A1, SLC4A10, SLC4A1AP, SLC4A2, SLC4A7, SLC7A5, SLC7A6, SLC7A6OS, SLC9A1, SLIRP, SLK, SLMAP, SLTM, SLU7, SLX4, SLX4IP, SMARCA2, SMARCA4, SMARCA5, SMARCAD1, SMARCC1, SMARCC2, SMARCD2, SMARCE1, SMC1A, SMC3, SMC4, SMC5, SMC6, SMG1, SMG6, SMG8, SMG9, SMIM13, SMU1, SNIP1, SNRNP70, SNRPD2, SNTB1, SNTB2, SNW1, SNX11, SNX16, SNX17, SNX2, SON, SORBS1, SORBS3, SOS1, SOX11, SP100, SP110, SP4, SPAG1, SPAG7, SPAG9, SPECC1, SPECC1L, SPEF2, SPEG, SPEN, SPINDOC, SPN, SPTBN1, SPTBN2, SQSTM1, SRA1, SRCAP, SREK1, SREK1IP1, SRFBP1, SRGAP2, SRP14, SRP68, SRP72, SRPK1, SRPK2, SRPRB, SRRM1, SRRM2, SRRT, SRSF1, SRSF10, SRSF11, SRSF2, SRSF3, SRSF4, SRSF5, SRSF6, SRSF7, SRSF8, SRSF9, SSB, SSBP2, SSBP3, SSBP4, SSH2, SSH3, SSR3, SSRP1, ST13, STAG1, STAMBPL1, STAT5B, STAU1, STEAP1, STIL, STIM1, STIM2, STIP1, STK10, STK11, STK11IP, STK3, STK39, STK4, STMN1, STOML2, STRIP1, STRN4, STT3B, STUB1, STX4, STX7, SUB1, SUDS3, SUGP1, SUGP2, SUGT1, SUMO3, SUPT16H, SUPT5H, SUPT6H, SUV39H2, SUZ12, SVIL, SYMPK, SYNCRIP, SYNE2, SYNJ1, SYNM, SYT1, SZRD1, TACC1, TACC3, TAF15, TAF2, TAF3, TAF6, TAF7, TAGLN2, TAGLN3, TALDO1, TAOK1, TAOK3, TARDBP, TASOR, TASOR2, TBC1D1, TBC1D10B, TBC1D14, TBC1D15, TBC1D22B, TBC1D2B, TBC1D31, TBC1D4, TBC1D5, TBC1D9B, TBCB, TBKBP1, TCEA1, TCEAL1, TCEAL3, TCEAL4, TCEAL6, TCF12, TCF20, TCF3, TCHH, TCOF1, TCP1, TERF1, TERF2IP, TET2, TEX10, TEX2, TFAP4, TFE3, TFIP11, TFPT, TFRC, TGOLN2, TGS1, THOC1, THOC2, THOC5, THRAP3, THUMPD1, TIAM1, TICRR, TIMELESS, TIPIN, TJAP1, TJP2, TLE3, TLE4, TLE5, TLK2, TLN1, TLN2, TMEM201, TMEM245, TMEM94, TMF1, TMPO, TMSB10, TMSB4X, TMX1, TMX2, TMX4, TNIP1, TNPO1, TNPO2, TNRC18, TNRC6B, TOE1, TOM1, TOMM70, TONSL, TOP1, TOP2A, TOP2B, TOPORS, TOR1AIP1, TOR1AIP2, TOX4, TP53, TP53BP1, TP53BP2, TP53I11, TP53RK, TPD52L2, TPI1, TPR, TPX2, TRA2A, TRA2B, TRAFD1, TRAM1, TRAPPC14, TREM2, TREX1, TRIM22, TRIM24, TRIM28, TRIM33, TRIM34, TRIM35, TRIM56, TRIP10, TRIP12, TRIR, TRIT1, TRMT1, TRMT10A, TRPM7, TRRAP, TSC2, TSC22D4, TTC33, TTF2, TTN, TUBB3, TUT1, TUT4, TUT7, TWIST1, TXLNA, TXNL1, U2AF2, U2SURP, UBA1, UBAP2, UBAP2L, UBASH3B, UBE2E3, UBE2I, UBE2J1, UBE2O, UBE2T, UBE3A, UBE4B, UBN2, UBR4, UBR5, UBR7, UBTF, UBXN1, UBXN4, UCK1, UCK2, UCKL1, UFD1, UFL1, UHRF1, UIMC1, ULK1, UNC13D, UNC93B1, UNG, UNKL, UPF1, UPF2, UPF3B, URI1, USO1, USP1, USP10, USP11, USP15, USP16, USP24, USP34, USP36, USP37, USP39, USP4, USP47, USP48, USP7, USP8, UTP14A, UTP18, UTP20, UTP3, UTRN, VAMP8, VAPA, VASP, VAT1L, VAV2, VCP, VCPIP1, VGLL4, VIM, VIRMA, VPS13A, VPS13C, VPS13D, VPS35, VPS4A, VPS4B, VPS50, VRK3, WAC, WAPL, WAS, WASHC2A, WASHC4, WBP11, WBP4, WDFY4, WDHD1, WDR20, WDR26, WDR33, WDR4, WDR43, WDR44, WDR62, WDR7, WDR70, WDR74, WDR75, WDR77, WEE1, WIPF2, WIZ, WNK1, WRAP53, WRN, WRNIP1, WTAP, WWP2, XPC, XPO4, XRCC1, XRCC4, XRCC6, XRN1, XRN2, YAF2, YBX1, YBX3, YEATS2, YJU2B, YLPM1, YTHDC1, YTHDC2, YWHAZ, YY1AP1, ZBED4, ZBTB1, ZBTB11, ZBTB14, ZBTB21, ZBTB40, ZBTB7A, ZC2HC1A, ZC3H11A, ZC3H11B, ZC3H13, ZC3H14, ZC3H15, ZC3H18, ZC3H4, ZC3H7B, ZC3H8, ZC3HAV1, ZC3HAV1L, ZC3HC1, ZCCHC2, ZCCHC7, ZCCHC8, ZDHHC5, ZEB2, ZFAND5, ZFC3H1, ZFHX3, ZFP36L1, ZFP36L2, ZFP91, ZFR, ZFYVE26, ZHX1, ZHX2, ZKSCAN1, ZKSCAN8, ZMPSTE24, ZMYM2, ZMYM3, ZMYM4, ZMYND11, ZMYND8, ZNF106, ZNF148, ZNF185, ZNF217, ZNF281, ZNF318, ZNF362, ZNF367, ZNF423, ZNF445, ZNF507, ZNF511, ZNF551, ZNF574, ZNF592, ZNF593, ZNF608, ZNF609, ZNF622, ZNF638, ZNF639, ZNF641, ZNF644, ZNF652, ZNF687, ZNF691, ZNF768, ZNF792, ZNF800, ZNF830, ZNF852, ZNHIT6, ZNRF2, ZPR1, ZRANB2, ZRSR2, ZSCAN29, ZSCAN5A, ZSWIM8, ZYX, ZZEF1, ZZZ3
Column: 13059_2021_2466_MOESM7_ESM.xlsx-Phosphoproteome-Unnamed_1
Caption: 1: Fig. S13B-E. In total, we identified 2550 differentially expressed proteins (1183 down and 136**7**)  Additional file 7: Supplementary Tables -Tables S6. Differential expression analysis of whole proteome and phosphoproteome data

Genes (37): ACSL4, ACTRT1, ALDH1A2, CABLES1, CACNA1A, CHST9, COL28A1, DOCK11, DPY19L1, FCRLA, GARIN5A, GOLGA6L22, GOLGA8K, HCRTR1, HTATSF1, IDH3G, LUZP1, MAOA, ME3, NOVA1, NUAK1, OCA2, OR11H1, PALMD, PGRMC1, RGPD5, SMAD6, SPAG16, SPRED1, TCEAL3, TRO, TRPM8, TYR, WNT9A, WWC3, ZNF275, ZXDB
Column: 13059_2021_2466_MOESM4_ESM.xlsx-with_IAA24hrBS_vs_noIAABS_DMR-geneName
Caption: 39. However, the role of CTCF on DNA methylation regulation is still controversial [17, **4**]  Additional file 4: Supplementary Tables-Tables S3. DMR profiles

Paper: PMC8386078 (part 2 of 2)
